Paper: PMC8506003
Gene lists read by software from the paper's tables and supplementary files (Rummagene). Names were converted to human gene symbols, whatever the organism studied; row order is not kept.

Column: fonc-11-741142.nxml--RTK
Caption: only 4 previously reported in breast cancer, including ETV6-NTRK3, CCDC6-RET, NCOA4-RET and FGFR3-TACC3 ( **Table 2**)  List of RTK gene fusions previously reported in breast cancersNTRK3ALKRETCCDC6-RETNCOA4-RETRASGEF1A-RETFGFR2FGFR1FGFR3BRAFBRAF–SND1MET
Genes (8): ALK, BRAF, FGFR1, FGFR2, FGFR3, MET, NTRK3, RET

Column: DataSheet_1.xlsx-mutation_list-gene
Caption: frequencies in different genes were comparable among different clinical stages and sample types ( **Table S1**)  Click here for additional data file
Genes (165): ABL1, AKT1, ALK, AMER1, ANKRD11, ARFRP1, ARID1A, ARID5B, ASXL1, ASXL2, ATM, ATR, AURKA, AXIN1, AXL, BAP1, BARD1, BCL6, BCORL1, BLM, BRAF, BRCA1, BRD4, BRIP1, BTK, CASP8, CBFB, CCND1, CCNE1, CD79B, CDH18, CDK12, CDK4, CDK6, CHD2, CHD4, CREBBP, CSF3R, CSMD3, DAXX, DCUN1D1, DDR2, DNAJB1, EGFR, EMSY, EPHA3, EPHA7, ERBB2, ERBB3, ERBB4, ERCC1, ERCC2, ERCC4, ESR1, ETV6, FANCD2, FANCG, FANCI, FANCM, FAT1, FAT3, FBXW7, FGF10, FGF19, FGF3, FGF4, FGFR1, FGFR2, FGFR3, FGFR4, FLCN, FLT4, FOXA1, FRS2, GABRA6, GATA3, GLI1, GNA13, GNAS, GRIN2A, GRM3, H3-4, H3C6, HRAS, IDH2, IGF1R, INPP4A, IRS1, JAK1, KEL, KRAS, LRP1B, MAP3K1, MAPK3, MDC1, MDM2, MEN1, MET, MLH1, MSH3, MSH6, MTAP, MYC, NF1, NOTCH2, NOTCH3, NPM1, NSD1, NTHL1, NTRK1, NTRK2, NTRK3, PAK5, PALB2, PARP1, PDGFRA, PIK3C2G, PIK3CA, PIK3CB, PIK3CD, PIK3R1, POLD1, PPARG, PPM1D, PRDM1, PTCH1, PTEN, PTPRD, PTPRO, RAD51B, RAF1, RB1, RBM10, RET, RIMS2, RNF43, ROS1, RPA1, RPS6KB2, RUNX1, RUNX1T1, SDHA, SDHC, SLX4, SMARCB1, SOX2, SOX9, SPOP, SPTA1, SRC, STAT5B, STK40, TBX3, TCF7L2, TENT5C, TERT, TP53, TRPC5, TSC1, TSC2, WRN, YES1, ZNF217, ZNF703, ZNRF3

Column: Table_1.docx-0-Unnamed_0
Caption: Click here for additional data file
Genes (12): ALK, BRAF, EGFR, FGFR1, FGFR2, FGFR3, MET, NTRK1, NTRK2, NTRK3, RET, ROS1
